Paper: PMC555590
Gene lists read by software from the paper's tables and supplementary files (Rummagene). Names were converted to human gene symbols, whatever the organism studied; row order is not kept.

Column: 1471-2105-6-40.nxml--GENE_1
Caption: Table **2**  S. cerevisiae and orthologous co-expression of hypothetical Protein interactionsTAF5COR1PUS2TAF6PAN3SMT3
Genes (5): PAN3, SUMO1, SYCP3, TAF5, TAF6
